Paper: PMC13581598 (part 4 of 15)
Gene lists read by software from the paper's tables and supplementary files (Rummagene). Names were converted to human gene symbols, whatever the organism studied; row order is not kept.

Column: 41586_2026_10877_MOESM15_ESM.xlsx-6mo_-_CDM4-Unnamed_86
Genes (773): ABCA1, ABCC9, ABHD3, ACAA1, ACAA2, ACADVL, ACO2, ACOX1, ACTN1, ACTN2, ACYP2, ADAM9, ADAMTS3, ADAMTS6, ADCY2, ADD3, ADGRG1, ADGRV1, ADK, AEBP1, AGT, AHCYL1, AHCYL2, AIG1, AK1, ALCAM, ALDH2, ALDH7A1, ALDOC, ANGPT1, ANGPTL4, ANKFN1, ANOS1, ANXA1, ANXA5, ANXA6, AP1S2, APC, APLP2, APOE, AQP4, AR, ARAP2, ARHGAP5, ARHGEF10L, ARHGEF3, ARID5B, ARL6IP5, ARLN, ARNT2, ARRDC4, ASAH1, ASPH, ATG4C, ATP1A2, ATP1B1, ATP1B2, ATP5F1D, ATP5F1E, ATP5IF1, ATP5ME, ATP5MF, ATP5PB, ATP6AP2, ATP6V0E1, ATP6V0E2, ATP6V1F, ATRAID, AZIN1, B2M, B3GAT2, B4GAT1, BAALC, BBOX1, BBS9, BCAN, BCKDHB, BDH2, BEX3, BHLHE40, BICD1, BLOC1S1, BLVRB, BMP2K, BMP7, BMPR1B, BSCL2, BST2, C18orf32, C19orf53, C1orf122, C1orf54, C8orf34, CA2, CACHD1, CALM2, CAMK2D, CAMK2G, CANX, CAPZA2, CBR1, CCDC80, CCL2, CCN1, CCND2, CCNL1, CD38, CD44, CD58, CD59, CD63, CD81, CD9, CD99, CDC14B, CDC42EP4, CDK2AP1, CDO1, CEBPD, CETN2, CFAP276, CFI, CHCHD10, CHMP2A, CHN1, CHPF, CHPT1, CHSY3, CIB1, CIMAP3, CKB, CLIC1, CLIC4, CLMB, CLU, CNN3, CNP, CNRIP1, COL11A1, COL4A5, COLEC12, COMT, COPRS, COPS9, COX14, COX4I1, COX5B, COX6A1, COX6C, COX7B, COXFA4, CPEB4, CRB2, CREB5, CREM, CRISPLD1, CROT, CRY1, CRYAB, CRYL1, CSGALNACT1, CSPG5, CST3, CSTB, CTNNA1, CTNNA2, CTNND2, CTSH, CTSL, CXXC5, CYBA, CYSTM1, DAAM2, DACH1, DAD1, DAG1, DARS1, DBI, DCLK1, DCLK2, DCTN6, DDAH1, DDR1, DECR1, DENND2B, DGKB, DHRS4L2, DKK3, DNER, DNPH1, DOCK7, DOK5, DPP10, DPP7, DPYSL2, DST, DTNA, DYNC2H1, EDNRB, EEPD1, EFEMP2, EFTUD2, EGR1, ELOVL5, EMC2, EMC7, EMP3, ENHO, EPB41L3, EPB41L4A, EPCIP, EPHB1, ERBIN, ETFRF1, ETV6, EVA1C, EVI5, EYA4, EZR, F3, FABP5, FABP7, FADS2, FAM107A, FAM171B, FAM181A, FAM181B, FAM229B, FAM3C, FAT1, FBXL3, FBXL7, FBXO32, FERMT2, FEZ1, FEZ2, FGFR1, FGFR2, FHIT, FHL1, FIGN, FLNA, FMN2, FOS, FOSB, FSTL1, FTH1, FUT9, GAB1, GABARAP, GABARAPL2, GADD45A, GADD45B, GALNT17, GAP43, GAS2L1, GASK1B, GCSH, GEM, GET1, GFAP, GJA1, GLI3, GLIPR2, GLIS3, GLUD1, GNA13, GNAI2, GNG10, GNG12, GNG5, GNPTAB, GOLIM4, GPC6, GPM6A, GPM6B, GPR137B, GPRC5B, GRAMD2B, GRIN2A, GSTP1, GTF2F2, HACD3, HADHB, HEATR5A, HELB, HEPACAM, HEPN1, HES1, HES4, HIBCH, HIGD1A, HIGD2A, HINT2, HLA-A, HLA-B, HLA-C, HLA-E, HMGCS1, HMGN3, HOPX, HS6ST1, HSBP1, HSD17B12, HSD17B14, HSPB1, HSPE1, HTRA1, ID1, ID2, ID3, ID4, IDH2, IDI1, IFI27L2, IFI44L, IFI6, IFITM3, IGFBP4, IGFBP5, IGFBP7, IL33, IL6ST, IQGAP2, IRF9, IRS2, ITGA6, ITM2B, ITM2C, ITPKB, ITPR2, ITPRID2, JAM2, JUN, JUNB, KANK1, KAZN, KCNMA1, KCNN3, KLF6, KTN1, LAMP1, LAMP2, LAMTOR1, LAMTOR2, LAMTOR4, LAPTM4A, LDB2, LDHB, LGALS1, LGALS3, LGALS3BP, LHFPL6, LIFR, LIMCH1, LIPG, LITAF, LPAR4, LPP, LRIG1, LRP10, LRP1B, LRPAP1, LRRC3B, LRRCC1, LRRTM3, LSAMP, LTBP1, LTBP3, LYST, MACF1, MAML2, MAN1C1, MAP3K14, MAP3K5, MAP4, MAPK1, MAPK4, MAPK8IP1, MAST4, MBNL2, MDGA2, METRN, MFHAS1, MGAT4C, MGLL, MGST3, MICOS13, MID1, MID1IP1, MIF, MLC1, MLF1, MMP14, MOCS2, MORN2, MOXD1, MPC1, MRC2, MRPS28, MSMO1, MSN, MSRB2, MT-ATP6, MT-CO1, MT-CO2, MT-CO3, MT-CYB, MT-ND1, MT-ND2, MT-ND3, MT-ND4, MT-ND5, MT1E, MT1F, MT1X, MT2A, MT3, MYL12A, MYL6, MYO10, MYO1E, MYO6, N4BP2L1, NAA38, NAALADL2, NADK2, NAMPT, NAV1, NCAM2, NCAN, NCKAP5, NDFIP1, NDP, NDRG2, NDRG4, NDUFA1, NDUFA13, NDUFA3, NDUFA7, NDUFB1, NDUFB2, NDUFB3, NDUFB4, NDUFB5, NDUFB7, NDUFC1, NDUFS7, NEBL, NEK6, NENF, NES, NFATC2, NFE2L2, NFIA, NHERF1, NICOL1, NIM1K, NIPSNAP2, NKAIN3, NMB, NME3, NOTCH2, NPAS3, NPC2, NRG1, NRG3, NTRK2, NUDT4, NUFIP2, OAT, OAZ2, OBSL1, OGFRL1, OSBPL6, OSGIN2, OST4, PACRG, PAG1, PALLD, PAM, PAQR6, PAQR8, PARD3B, PBXIP1, PCDH9, PCGF5, PCSK1N, PCSK5, PDCD6, PDE3A, PDE4B, PDE4DIP, PDE8A, PDLIM2, PDLIM3, PDLIM4, PDLIM5, PDPN, PEA15, PEAK1, PELI2, PEPD, PFKFB3, PGAM2, PHGDH, PHLDA3, PHLPP1, PHPT1, PHYHIPL, PIK3C2A, PIR, PITPNC1, PKM, PLAAT3, PLAAT4, PLCE1, PLEC, PLEKHB1, PLEKHG1, PLP1, PLPP1, PLPP3, PLTP, PLXDC2, PMP2, PMP22, PNRC1, POLE4, POLR2G, POLR2L, POMP, PON2, PPA2, PPFIA1, PPM1K, PPP1CB, PPP1R12A, PPP1R1C, PPP2CB, PPP2R2B, PPT1, PRCP, PRDM16, PRDX1, PRDX5, PRDX6, PREX2, PRKD1, PRKG1, PRKN, PRNP, PRPS1, PRUNE2, PRXL2A, PSAP, PSAT1, PSD3, PSENEN, PSME1, PSRC1, PTCHD1, PTGDS, PTN, PTPN13, PTPRA, PTPRK, PTPRM, PTPRZ1, PTTG1IP, QKI, QPRT, RAB31, RAB5A, RAB6B, RAB7A, RABAC1, RAI14, RAMP1, RBMS3, RCN2, REEP5, REXO2, RFTN2, RFX3, RFX4, RGMA, RGS6, RHEB, RHOA, RHOC, RHOQ, RHPN2, RIDA, RNF19A, ROMO1, S100A10, S100A16, S100B, SAMD4A, SARAF, SASH1, SAT1, SBDS, SCARA3, SCD, SCD5, SCN1A, SCP2, SCRG1, SCRN1, SDC2, SDC3, SDCBP, SDCCAG8, SDHC, SEC11A, SEC62, SELENOK, SELENOP, SELENOT, SELENOW, SEMA5A, SEMA6A, SEPTIN2, SEPTIN7, SERF2, SERPINB6, SESN3, SFRP1, SFT2D1, SFXN5, SH3BGRL, SH3PXD2B, SHROOM3, SKP1, SLC16A9, SLC1A2, SLC1A3, SLC25A18, SLC25A5, SLC2A3, SLC35F1, SLC44A3, SLC4A4, SLC7A11, SLCO1C1, SMAD1, SMIM30, SNCAIP, SNTA1, SNX3, SNX5, SOCS3, SOD1, SOD2, SORBS1, SORL1, SOX2, SOX21, SOX6, SOX9, SPAG16, SPARC, SPARCL1, SPART, SPATA13, SPATA6, SPATS2L, SPCS1, SPCS2, SPECC1, SPON1, SPOP, SPRY2, SPTAN1, SPTBN1, SPTSSA, SQSTM1, SRI, SSPN, STAT3, STK3, STMP1, STON2, STXBP3, SYNE1, SYPL1, SYT11, TAGLN2, TANC1, TANC2, TAOK3, TBL1X, TCEAL9, TCF7L1, TCF7L2, TECR, TEX14, TFPI, TGFB2, TIMP1, TIMP2, TIMP3, TJP1, TKT, TLE4, TM7SF2, TMA7, TMBIM6, TMED10, TMEM132A, TMEM132B, TMEM134, TMEM147, TMEM14A, TMEM163, TMEM232, TMEM256, TMEM47, TMEM9B, TNC, TNFRSF1A, TNIK, TNRC6A, TOB2, TOMM7, TOX, TPPP3, TPST1, TRIM47, TRIM9, TRIP6, TRPS1, TSC22D4, TSPAN3, TSPAN7, TTYH1, TXN, UBB, UBE2E1, UBE2H, UBL3, UBL5, UFC1, UGP2, UQCR11, UQCRB, UQCRQ, UTRN, VAMP5, VAT1L, VCAM1, VCL, VIM, VOPP1, WASF2, WBP2, WLS, WWC1, WWOX, WWTR1, YAP1, YBX3, YWHAE, ZFHX4, ZFP36, ZFP36L1, ZFP36L2, ZFYVE21, ZHX2, ZHX3, ZNHIT1

Column: 41586_2026_10877_MOESM15_ESM.xlsx-6mo_-_CDM4-Unnamed_94
Genes (248): ADAMTS6, ANKRD6, ARHGAP12, ASCL1, BAZ2B, BCAN, BID, BSG, BTF3, BTG2, CAMK2D, CD63, CD9, CDK2AP1, CDK4, CDK6, CDYL, CEBPD, CEP83, CHD7, CHD9, CKB, CNPY2, COLGALT2, CRLS1, CSMD1, CST3, DBI, DHRSX, DLL1, DLL3, DSEL, EEF1A1, EEF1B2, EEF1D, EEF1G, EFHD2, EGFR, EGR1, EIF3E, EIF4A1, ENO1, EPN2, ETV1, FABP5, FAM110B, FAM181B, FOS, FXYD6, GAS1, GLCCI1, GOLIM4, GPC6, GPM6B, H2AZ1, H3-3B, HES1, HES6, HIP1, HMGB1, HNRNPA1, HTRA1, ID1, IER2, IFI16, IGFBP2, IGFBP5, ITGA7, JAG1, JAM2, JUNB, KAT2B, KCNIP4, KIAA1958, KIRREL3, KLHDC8A, LAPTM4B, LDHB, LDLRAD3, LHFPL6, LIMA1, LRIG1, LRP1B, LRRN1, LSM7, MAGI1, MAML2, MARCKS, MDK, MOB3B, MOXD1, MYO10, NAALADL2, NAV2, NCKAP5, NKAIN3, NLGN1, NME1, NME2, NME4, NOP53, NOVA1, NPAS3, NPM1, NR3C1, NRXN1, NUCLEOLIN, OLIG1, OLIG2, PABPC1, PAICS, PARP1, PDGFRA, PDIA6, PHYHIPL, PID1, PLCE1, PLXNC1, PMP2, POLR2F, PPIB, PPP1CB, PRDX4, PRKD1, PSD3, PTPRZ1, QKI, RACK1, RAD51B, RAN, RFTN2, RFX4, RGMA, RHOBTB3, RPL10, RPL10A, RPL11, RPL12, RPL13, RPL13A, RPL14, RPL15, RPL17, RPL18, RPL18A, RPL19, RPL21, RPL23, RPL23A, RPL26, RPL27, RPL27A, RPL28, RPL29, RPL3, RPL31, RPL32, RPL35, RPL35A, RPL36, RPL36A, RPL37, RPL39, RPL4, RPL41, RPL5, RPL6, RPL7, RPL7A, RPL8, RPL9, RPLP0, RPLP1, RPLP2, RPN2, RPS12, RPS14, RPS15, RPS15A, RPS16, RPS17, RPS18, RPS19, RPS2, RPS20, RPS23, RPS24, RPS25, RPS27, RPS27A, RPS27L, RPS28, RPS29, RPS3, RPS3A, RPS4X, RPS5, RPS6, RPS7, RPS8, RPS9, RPSA, SCN1A, SCP2, SCRG1, SEC11A, SEMA5A, SEPTIN7, SERBP1, SERINC5, SERPINE2, SEZ6L, SFPQ, SLC24A3, SLC25A3, SLC25A5, SLC25A6, SMARCC1, SMOC1, SMS, SNCAIP, SNRPB, SNRPD1, SNRPE, SOX2, SOX9, SPARCL1, SPECC1, SRI, SRSF2, SRSF3, SRSF6, STK3, SUB1, TCF12, TLK1, TMX1, TPST1, TRIM44, TSC22D4, TUBA1B, UST, ZBTB20, ZC3H12C, ZEB1, ZFP36L1, ZFP36L2, ZFPM2

Column: 41586_2026_10877_MOESM15_ESM.xlsx-6mo_-_CDM4-Unnamed_102
Genes (507): ACTA2, ACVR2A, AHCY, AHNAK, AKAP13, AKR1B1, ANP32B, ANTXR1, ANXA2, ANXA5, ANXA6, AOPEP, APOC1, APOE, APRT, ARHGAP10, ARHGAP24, ARHGAP42, ARL2, ARL4A, ARL6IP4, ATF4, ATOX1, ATP2B1, ATP5F1A, ATP5F1E, ATP5MC2, ATP5MG, ATP5MJ, AXL, BABAM2, BGN, BMPR1B, BNC2, BSG, BTF3, C19orf53, C1QTNF3, CACNA2D3, CALD1, CALN1, CALR, CALU, CAPZA1, CAV1, CAVIN1, CCDC102B, CCDC3, CCDC34, CCL2, CCN2, CCND1, CD151, CD164, CD44, CD63, CD82, CD99, CDC42EP1, CDH11, CDH15, CDK6, CDK8, CDKN1A, CDKN1C, CHODL, CKAP4, CKS1B, CLCN5, CNKSR3, CNN2, COL12A1, COL15A1, COL18A1, COL1A1, COL1A2, COL3A1, COL4A1, COL4A2, COL5A1, COL5A2, COL6A1, COL6A2, COL6A3, COMMD6, COX7C, COXFA4L2, CREB3L2, CRTAP, CXCR4, CYTH3, DCN, DDR2, DENND2B, DES, DISC1, DLC1, DLK1, DMAC1, DOCK1, ECM1, EDF1, EDNRA, EEF1A1, EEF1B2, EEF1D, EEF1G, EEF2, EIF1, EIF2S3, EIF3A, EIF3D, EIF3E, EIF3F, EIF3H, EIF3K, EIF3L, EIF3M, EIF4EBP1, EMILIN1, EMP1, EMP3, EPB41L2, ERGIC3, ERRFI1, ESD, EYA4, FAM114A1, FAU, FBL, FBLN1, FBLN2, FBN1, FBXL7, FERMT2, FGFR1, FHL2, FHL3, FIBIN, FKBP10, FKBP1A, FLRT2, FMN1, FN1, FNDC3B, FOXP1, FREM1, FSTL5, GABRG3, GLIPR2, GNG11, GPC3, GPX8, GSN, GXYLT2, H4C3, HDLBP, HES4, HEY1, HEYL, HMGA2, HNRNPA1, HS6ST2, HSP90AB1, HSP90B1, HSPB1, HSPG2, IFITM2, IFITM3, IGF2, IGF2BP2, IGFBP3, IGFBP5, IGFBP7, IKBIP, IL11RA, IMPDH2, ITGB1, ITM2A, KANK2, KCTD12, KDELR2, KIAA1217, KLF5, KLHL13, KLHL41, KRT10, KRT17, LAMA2, LAMA4, LAMB1, LAMC1, LAPTM4A, LDHA, LGALS1, LGR4, LHFPL6, LIMS1, LITAF, LMNA, LOXL1, LOXL2, LRRC17, LRRC59, LRRFIP1, LTBP4, LUM, LUZP2, LY6E, LYRM4, MARCHF3, MATN2, MDFIC, MDK, MEGF10, MEST, MFAP2, MFAP4, MFGE8, MGMT, MIF, MMP23B, MRPS21, MSC, MSRB3, MTHFD2, MXRA8, MYC, MYDGF, MYF5, MYL9, MYLIP, MYO1B, NACA, NAP1L1, NBEAL1, NBL1, NDUFA11, NES, NKAIN4, NME2, NME4, NONO, NOP53, NOTCH3, NPC2, NPM1, NPM3, NR3C1, NSA2, NUCKS1, NUCLEOLIN, NUPR1, OGN, OLFML2A, OSR2, OST4, OSTC, OXA1L, P3H2, P4HA2, P4HB, PABPC1, PABPC4, PALM2AKAP2, PARD3, PARM1, PARVA, PAX7, PCBP2, PCBP4, PCDH17, PCDH7, PCLAF, PCOLCE, PDCD5, PDE4D, PDE7B, PDGFC, PDLIM3, PDLIM4, PDLIM7, PEAK1, PEG10, PELI1, PFDN5, PFN1, PHACTR2, PHLDB2, PKNOX2, PLAGL1, PLEKHA7, PLOD1, PLPP1, PLXDC1, PLXDC2, POLD4, POLR2L, PPIA, PPIB, PPP1R15A, PRICKLE1, PRKG1, PTGDS, PTK7, PTMA, PXDN, PYCR1, RAB13, RAB34, RACK1, RAD51B, RAPSN, RBM3, RBMS1, RBMS3, RBP1, RCN1, RELL1, RHOA, RHOC, RPL10, RPL10A, RPL11, RPL12, RPL13, RPL13A, RPL14, RPL15, RPL17, RPL18, RPL18A, RPL19, RPL21, RPL22, RPL22L1, RPL23, RPL23A, RPL24, RPL26, RPL27, RPL27A, RPL28, RPL29, RPL3, RPL30, RPL31, RPL32, RPL34, RPL35, RPL35A, RPL36, RPL36A, RPL36AL, RPL37, RPL37A, RPL38, RPL39, RPL4, RPL41, RPL5, RPL6, RPL7, RPL7A, RPL8, RPL9, RPLP0, RPLP1, RPLP2, RPS10, RPS11, RPS12, RPS13, RPS14, RPS15, RPS15A, RPS16, RPS17, RPS18, RPS19, RPS2, RPS20, RPS21, RPS23, RPS24, RPS25, RPS27, RPS27A, RPS28, RPS29, RPS3, RPS3A, RPS4X, RPS4Y1, RPS5, RPS6, RPS7, RPS8, RPS9, RPSA, RRBP1, RSL1D1, RSL24D1, RTL8C, RUNX1, RUNX1T1, S100A10, S100A11, S100A13, S100A4, SAR1A, SCN9A, SDC2, SEC11A, SEC23A, SEC24D, SEC31A, SEC61B, SEC61G, SEMA3A, SEPTIN6, SERBP1, SERF2, SERP1, SERPINH1, SERTAD1, SESN3, SGCA, SGCD, SH3BGRL3, SH3KBP1, SIVA1, SLC25A26, SLC25A3, SLC25A6, SLIT2, SMAD1, SMIM26, SNAI2, SND1, SNRPB, SNRPB2, SNRPD2, SNRPE, SNRPF, SPARC, SPARCL1, SPATS2L, SPRY1, SRSF2, SRSF3, SRSF6, SSR2, SSR3, SSR4, ST13, STK17B, STK3, STK32B, STRA6, SYNJ2, SYTL2, TAF1D, TAGLN, TAGLN2, TANC1, TCF7L1, TENM3, TGFB1I1, THSD4, THY1, TIMP1, TIMP3, TLE4, TLN2, TMED2, TMED3, TMED9, TMEM167A, TMEM258, TMEM263, TMSB10, TNFRSF12A, TNFRSF19, TOMM5, TPM1, TPM2, TPM4, TPT1, TRAM1, TUBB6, UBA52, UQCRH, UXT, VCAN, VCL, VIM, VKORC1, VPS13B, VSTM2A, WWTR1, XBP1, YAP1, YBX3, ZFP36L1, ZFPM2, ZNF521

Column: 41586_2026_10877_MOESM15_ESM.xlsx-6mo_-_APM-Unnamed_6
Genes (414): AAMDC, ADAMTS6, AKAP12, ALYREF, ANP32B, ANP32E, ANXA5, ARHGAP21, ARL6IP1, ARX, ASAP1, ASCL1, ATAD2, ATP5MC2, B2M, B3GAT2, BARD1, BCL2L14, BIRC5, BMP7, BNIP3, BTF3, BTG3, C12orf57, C12orf75, CALD1, CALU, CARHSP1, CASP3, CCND2, CD99, CDK1, CDKN3, CDO1, CDON, CENPF, CENPK, CENPU, CENPV, CKAP2, CKB, CKS1B, CKS2, CLIC1, CLNS1A, CNN3, CNTFR, CNTLN, COL4A5, COL4A6, COMMD6, CPNE3, CREB5, CSTB, CTBP2, CTNNB1, DACH1, DBI, DCXR, DEK, DHX40, DIO2, DMRTA2, DOK5, DTYMK, DUT, ECI1, EEF1A1, EEF1B2, EEF1D, EEF1G, EFNB2, EGR1, EIF3E, ELP4, EMX2, ENO1, ERH, ESR2, ETV1, EXOSC8, EZH2, EZR, FABP5, FABP7, FAM162A, FAU, FBXL7, FBXO32, FOS, FOXG1, FOXP1, FTL, FZD3, FZD8, GAPDH, GAS1, GCSH, GINS2, GLI3, GLO1, GMNN, GNAI2, GNG5, GOLM1, GPC6, GPX4, GRID2, GSTP1, GULP1, H1-4, H2AX, H2AZ1, H2AZ2, H3-3A, HADHA, HAT1, HDAC9, HECW1, HELLS, HES1, HES4, HMGB1, HMGB2, HMGB3, HMGN1, HMGN2, HMGN3, HNRNPA1, HNRNPA2B1, HNRNPA3, HNRNPAB, HNRNPC, HNRNPD, HNRNPDL, HNRNPF, HNRNPH1, HNRNPH3, HNRNPK, HNRNPM, HNRNPU, HP1BP3, HSBP1, HSP90B1, HSPB1, HSPD1, HSPE1, ID4, IDH1, IER2, IFI27L2, IGF2BP3, IGFBP2, IL33, INTU, IQGAP2, ITGB8, JUNB, KIAA1217, KIF5B, KPNA2, LAPTM4B, LDHB, LEF1, LHX2, LIFR, LIMA1, LMNB1, LRRC3B, LSM4, LSM5, LSM7, LTBP1, MAD2L1, MAGI1, MARCKS, MCUB, MDK, MIF, MOB3B, MRPL11, MRPL51, MT1X, MT2A, MYO10, MZT1, MZT2A, MZT2B, NACA, NAP1L1, NASP, NDUFA7, NENF, NFE2L2, NFIC, NKAIN3, NME2, NME4, NPAS3, NPM1, NPY, NRG1, NUCKS1, NUCLEOLIN, NUDCD2, NUDT1, NUSAP1, ORC6, PA2G4, PAICS, PALLD, PARD3, PARD3B, PAX6, PBK, PCLAF, PCNA, PDE4B, PEG10, PFN1, PHGDH, PHIP, PHLDA1, PHLPP1, PHPT1, PKM, PLCH1, PNRC1, POLR2L, PPDPF, PPIA, PRC1, PRDX2, PREX2, PRKDC, PSAT1, PSIP1, PSMA2, PSME1, PTMA, PTN, PTPRM, PTPRZ1, PTTG1, PXMP2, QKI, RACK1, RAN, RANBP1, RBIS, RBMX, RBPJ, RCN1, RDX, REV3L, RHOA, RNASEH2B, RPA3, RPL10, RPL10A, RPL11, RPL12, RPL13, RPL13A, RPL14, RPL15, RPL17, RPL18, RPL18A, RPL19, RPL21, RPL22, RPL22L1, RPL23, RPL23A, RPL24, RPL26, RPL27, RPL27A, RPL28, RPL29, RPL3, RPL30, RPL31, RPL32, RPL34, RPL35, RPL35A, RPL36, RPL36A, RPL36AL, RPL37, RPL37A, RPL38, RPL39, RPL41, RPL5, RPL6, RPL7, RPL7A, RPL8, RPL9, RPLP0, RPLP1, RPLP2, RPS10, RPS11, RPS12, RPS13, RPS14, RPS15, RPS15A, RPS16, RPS17, RPS18, RPS19, RPS2, RPS20, RPS21, RPS23, RPS24, RPS25, RPS26, RPS27, RPS27A, RPS27L, RPS28, RPS29, RPS3, RPS3A, RPS4X, RPS4Y1, RPS5, RPS6, RPS7, RPS8, RPS9, RPSA, SAMD4A, SAT1, SDCBP, SELENOH, SEPTIN11, SEPTIN2, SEPTIN7, SEPTIN9, SERBP1, SERF2, SET, SEZ6L, SFRP1, SH3BGRL, SH3RF1, SHROOM3, SIVA1, SKA2, SLC1A3, SLC25A3, SLC25A6, SLC35F1, SLC60A2, SMC2, SMC4, SNCAIP, SNRPB, SNRPD1, SNRPD2, SNRPE, SNRPF, SNRPG, SNX3, SOX2, SOX3, SOX9, SRP14, SRRM1, SRSF10, SRSF3, SRSF7, SRSF9, ST13, SUMO2, SYNE2, SYPL1, TCIM, TLE1, TLE4, TMA7, TMEM131, TMEM258, TMPO, TMSB15A, TOMM5, TOP2A, TPI1, TPT1, TPX2, TRIM24, TRMT112, TTYH1, TUBA1B, TUBB4B, TYMS, UBA52, UBE2C, UBE2S, UBE2T, UQCC2, USP1, VIM, ZBTB20, ZEB1, ZFHX4, ZFP36L1

Column: 41586_2026_10877_MOESM15_ESM.xlsx-6mo_-_APM-Unnamed_14
Genes (407): ABAT, ABCA1, ABCD3, ABHD3, ACAA1, ACTR3B, ADAM9, ADAMTS6, ADD1, ADGRB3, ADGRG1, ADGRV1, ADK, ADRA1B, AKAP12, ALDH7A1, ANP32B, ANP32E, ANXA5, AP1S2, APC, APOE, AQP4, ARHGAP21, ARHGAP5, ARL6IP1, ARX, ASAP1, ASCL1, ASPH, ATAD2, ATP10B, ATP1A2, ATP1B2, ATXN2, B2M, BCAN, BCL2L14, BHLHE40, BICD1, BMP2K, BMP7, BNIP3, BST2, BTG3, C12orf75, C3orf70, CA2, CACHD1, CALD1, CALR, CALU, CAMK2D, CANX, CARHSP1, CARMIL1, CASP3, CCL2, CD63, CD81, CD9, CD99, CDCA7L, CDH4, CDK2AP1, CDO1, CEBPD, CENPF, CKAP2, CKS2, CLINT1, CLU, CNN3, COL11A1, COL4A5, COL4A6, CPNE4, CPNE8, CREB5, CREM, CRH, CSPG5, CST3, CTBP2, CTNNA1, CTSL, CYBA, CYSTM1, DACH1, DARS1, DBI, DDAH1, DENND5B, DGKB, DNAJC1, DOCK7, DOK5, DYNC2H1, EEPD1, EFNB2, EGR1, EIF4G3, ELP4, EMC6, EMP3, EMX2, ENO1, ESR2, ETV1, ETV6, EVA1C, EXTL3, EZR, F3, FABP7, FAM171B, FAM181B, FAT1, FBXL5, FBXL7, FBXO32, FERMT2, FGFR1, FGFR2, FHIT, FHOD3, FOS, FSTL1, FUT8, FUT9, FZD3, FZD8, GAB1, GABRG3, GCA, GEM, GLI3, GLUD1, GLUL, GNG12, GNG5, GOLIM4, GOLM1, GPC6, GPM6B, GRID2, GRIN2A, GULP1, H2AZ2, HACD3, HAP1, HAPLN1, HDAC9, HES1, HIBCH, HLA-A, HLA-B, HLA-C, HLA-E, HMGB1, HMGB2, HMGN2, HMGN3, HNMT, HOPX, HS6ST2, HSP90B1, HSPA5, HSPB1, ID4, IDH1, IFI27L2, IFITM3, IL33, ILK, IQGAP2, ITGA6, ITGB1, ITGB8, ITM2B, ITM2C, JUNB, KAZN, KCNH7, KIAA1217, KIF21A, KIF26B, KLHDC8A, KMT2C, KTN1, LAMP1, LAMP2, LAPTM4B, LGALS1, LGALS3, LHFPL3, LHX2, LIFR, LIMA1, LPIN2, LRIG1, LRP6, LRRC3B, LRRTM3, LSAMP, LTBP1, LYPLAL1, MAGI1, MAGI2, MAML2, MAP3K8, MAP4, MAPK4, MAST4, MDK, MED12L, MEGF10, METRN, MGLL, MKLN1, MLC1, MMS22L, MOB3B, MOXD1, MPPED2, MRC2, MSI2, MT1E, MT2A, MT3, MYO10, MYO1E, NAALADL2, NAPEPLD, NCALD, NCAM2, NCKAP5, NEDD9, NFE2L2, NIPSNAP2, NKAIN3, NOS1AP, NOTCH2, NPAS3, NPC2, NQO1, NR2F1, NRG1, NUDCD2, NUSAP1, OPHN1, OSBPL6, P4HA1, PAG1, PALLD, PARD3, PARD3B, PAX6, PCCA, PDE10A, PDE3A, PDE4B, PDLIM3, PDZRN3, PEA15, PELI2, PHIP, PHLPP1, PHYHIPL, PIK3C2A, PLAT, PLCE1, PLCH1, PLEKHG1, PLPP3, PMP2, PMP22, PNRC1, PON2, PPM1K, PPP1R9A, PRDM16, PREX1, PREX2, PRKCA, PRKD1, PRKG1, PRKN, PSAP, PSAT1, PSIP1, PTGDS, PTH2R, PTN, PTPRA, PTPRM, PTPRZ1, PTTG1, QKI, QPRT, RAB3GAP2, RAD51B, RALGAPA2, RCN1, RDX, REEP3, REEP5, REST, RETREG1, REV3L, REXO2, RFX4, RGCC, RGMA, RGS6, RHEB, RHOA, RNF130, ROCK2, RORA, S100B, SAMD4A, SASH1, SAT1, SBF2, SCG2, SCRG1, SDC2, SDCBP, SEL1L3, SEPTIN2, SEPTIN7, SEPTIN9, SEZ6L, SFRP1, SH3BGRL, SH3PXD2B, SH3RF1, SHROOM3, SIK3, SIPA1L1, SLC12A2, SLC1A3, SLC2A3, SLC35F1, SLC3A2, SLC60A2, SLCO1C1, SMARCA2, SNX3, SORT1, SOX2, SOX6, SOX9, SPAG16, SPARC, SPATA13, SPATA6, SPRY2, SPTSSA, SQSTM1, STAT3, STK3, STXBP3, SYNE2, SYPL1, SYT11, TAGLN2, TAOK3, TBL1X, TCIM, TEX14, TFAP2C, TFPI, TGFB2, TIMP2, TLE1, TMBIM6, TMED10, TMEM131, TMEM132B, TMEM132D, TMEM163, TMEM65, TNC, TNRC6A, TOP2A, TRIM24, TRIM9, TRPS1, TSC22D1, TTYH1, TXNRD1, UBXN4, VAT1L, VCL, VGLL4, VIM, WASF2, WWOX, ZBTB20, ZEB1, ZFHX4, ZFP36L1, ZFYVE16, ZHX3, ZMAT3

Column: 41586_2026_10877_MOESM15_ESM.xlsx-6mo_-_APM-Unnamed_22
Genes (165): ABRACL, ACTG1, AFDN, AKT3, ANO4, AP1S2, ARL4D, ATP1B3, ATP6V1G1, ATRNL1, BAZ2B, BCL11B, BICD1, BTG1, C12orf57, CACNA2D1, CARMIL1, CBFA2T2, CCNG2, CCSAP, CDC42EP3, CDON, CDV3, CECR2, CFAP298, CHD3, CHD7, CLASP2, CMC1, CNR1, CORO1C, CORO2B, CRABP1, CRB1, CUL1, DACH1, DCC, DCX, DDAH2, DISP3, DLL3, DPYSL3, EBPL, EGR1, ELAVL2, ELAVL4, EOMES, EPB41L4A, EPHA3, EZH2, EZR, FBXO11, FOXN2, FOXN3, FRYL, FUT9, FYN, GADD45G, GPM6A, GPR39, GTF2I, H2AC25, H3-3A, H3-3B, HDAC9, HECW1, HMGN2, HOMER3, IGFBPL1, INSM1, JUND, KALRN, KAT6B, KCNH7, KCNQ3, KDM5B, KIF26B, KLF12, KLHL24, KMT2C, LHX2, MAML3, MAP2, MAP4K4, MARCHF1, MARCKS, MBD5, MEIS2, MPPED2, MYL6, MYO6, NEDD4L, NEUROG2, NFIA, NFIB, NFIX, NHLH1, NKAIN3, NNAT, NR2F1, NRXN3, PAK3, PAM, PARD3B, PDE1C, PGAP1, PGRMC2, PLCB1, PLCB4, PLPPR1, POU2F1, POU3F2, POU3F3, PPP1R17, PRDX1, PTBP3, PTMA, PTMS, PTPRS, QSER1, RASGRP1, RBFOX3, RBPJ, RERE, RND3, RNF130, ROBO2, RORA, RPL10, RPS11, RPS3, SEL1L3, SETBP1, SEZ6L, SH3BGRL3, SLC22A23, SLC4A7, SLCO5A1, SOX11, SOX4, SRGAP3, SSTR2, STMN1, SYNE2, TAC3, TAFA1, TAGLN3, TCF12, TCF4, TENM4, TFDP2, TMEM158, TMSB15A, TMSB4X, TMTC2, TRIM13, TUBA1A, TUBB3, UBE2D1, UBE2E3, VCAN, ZBTB20, ZNF292, ZNF704, ZNF804A

Column: 41586_2026_10877_MOESM15_ESM.xlsx-6mo_-_APM-Unnamed_30
Genes (142): ANKHD1, ARIH1, ARPC5L, ATP5MJ, ATP6V0B, ATP6V0C, ATXN7L3B, BCAS2, BTF3, BUD31, C1orf52, CACYBP, CAMLG, CDK13, CEBPZ, COX6A1, CSTPP1, CYCS, DDIT3, DDX24, DGUOK, DNAJA1, DNAJB1, DNAJB6, EIF1, EIF3M, EIF4A2, EIF5, ERH, FAU, GADD45G, H2AZ1, H3-3B, HNRNPH1, HSP90AA1, HSP90AB1, HSPH1, JUN, KRT10, LRIF1, LRPPRC, MAP1LC3B, MORF4L1, MRFAP1, MT-ND2, MT-ND4L, MT-ND5, NACA, NCBP2AS2, NDUFAB1, NOP58, NPM1, OAZ1, OCIAD2, PDRG1, PFDN2, POLR2K, PPP1R2, PSMD12, RBM39, RLF, RNMT, RPL11, RPL12, RPL14, RPL18, RPL18A, RPL19, RPL21, RPL22, RPL24, RPL26, RPL29, RPL30, RPL31, RPL32, RPL34, RPL35A, RPL36, RPL36A, RPL37, RPL37A, RPL38, RPL39, RPL41, RPL5, RPL6, RPL8, RPL9, RPLP2, RPS12, RPS13, RPS15, RPS15A, RPS16, RPS18, RPS21, RPS23, RPS25, RPS27, RPS27A, RPS28, RPS29, RPS3, RPS3A, RPS5, RPS8, RSL1D1, RSL24D1, RSRC2, SAP18, SBDS, SELENOK, SF3B6, SLC3A2, SNRPA1, SNRPB2, SNU13, SON, SRRM1, SRSF10, SRSF11, STRAP, SYF2, TAF1D, TAF7, TCP1, TERF2IP, TMA7, TOMM20, TPT1, TRA2B, TRMT112, TSPYL4, UBB, UBE2B, UQCRH, USP15, UTP23, VGF, YTHDF2, YY1

Column: 41586_2026_10877_MOESM15_ESM.xlsx-6mo_-_APM-Unnamed_38
Genes (596): AASDHPPT, ABI2, ABRACL, ACBD6, ACVR2A, ADAMTS3, ADAMTSL1, ADGRB3, AFDN, AFF3, AGAP1, AGTPBP1, AK1, AKAP12, AKAP9, AKT3, AMN1, ANK2, ANK3, ANKRD12, ANKRD44, ANO4, AP2B1, AP3S1, APBA1, APP, ARFGEF3, ARG2, ARHGAP20, ARHGAP44, ARID4A, ARK2C, ARL3, ARPP21, ASAH1, ASTN2, ASXL3, ATCAY, ATP1A3, ATP1B1, ATP2B1, ATP5F1E, ATP5MC1, ATP6V0A1, ATP6V0B, ATP6V1F, ATP8A2, ATXN7L3B, AUTS2, B3GALT2, B3GAT1, B3GNT2, BACH2, BASP1, BBLN, BCAP29, BCL11A, BCL11B, BCL7A, BEX1, BEX2, BEX4, BMERB1, BRD3, BRINP1, BZW2, C18orf32, C8orf34, CACNA1A, CACNA1E, CACNA2D3, CACNB4, CADM1, CADPS, CALM3, CALY, CAMK2N1, CAMK4, CAMKV, CASK, CBX3, CCDC112, CCN3, CCNI, CCSAP, CD24, CDC40, CDC42, CDH2, CDH7, CDK5R1, CDKL5, CDKN2D, CELF2, CELF4, CELF5, CEP15, CEP170, CFAP36, CFDP1, CHD3, CLASP2, CLSTN1, CLTB, CMIP, CNIH2, CNTN1, CNTNAP2, COG5, COL25A1, COMMD2, COX5A, COX7A2, CPE, CRMP1, CRYM, CSDE1, CSMD1, CSRNP3, CSRP2, CTNNA2, CTNND2, CTTNBP2, CTXN1, CXADR, CYCS, CYP51A1, CYRIA, DAAM1, DAB1, DAP, DCC, DCLK1, DCTN3, DCX, DGKI, DIAPH2, DISP2, DLG2, DLGAP1, DLGAP4, DMD, DNAJA1, DNAJB6, DNM3, DOCK3, DOCK4, DOCK9, DOK6, DOP1B, DPF1, DPP10, DPYSL2, DPYSL5, DSCAM, DSCAML1, DSTN, DYNC1I1, DYNC1I2, DYNC1LI1, DYNLL1, DYNLT2B, EEF1A2, EEF1B2, EFNA5, EIF4A2, ELAVL3, ELMOD1, EML1, ENO2, ENOX1, EPB41L3, EPHA5, EPHA7, EPHB1, ERC1, ERC2, EVL, EXOC6B, FAM107B, FAM110B, FAM117B, FAM13C, FAM171B, FAM177A1, FAT3, FAT4, FBXL17, FBXL2, FCHSD2, FEZ1, FEZF2, FGF13, FKBP1A, FKBP1B, FLRT2, FMNL2, FNBP1L, FRRS1L, FSD1L, FXYD6, FXYD7, G3BP2, GABRB2, GABRB3, GABRG2, GALNT13, GAP43, GAREM1, GARNL3, GAS7, GLCE, GNAI1, GNAO1, GNG2, GNG4, GNPTAB, GPC6, GPHN, GPM6A, GPR22, GRB2, GRIA2, GRIK2, GRIK3, GRIN2B, GRK3, GRM3, GRM5, GSTA4, GTF2H5, GTF3A, GUCY1A2, H1-10, HCFC1R1, HDAC2, HDIP1, HECTD4, HIF1A, HIKESHI, HIVEP2, HMGCR, HMGCS1, HOMER1, HRAS, HS3ST4, HSP90AB1, ID2, IDS, IGF2BP2, IGFBP5, IGSF21, IGSF3, INA, ITSN1, JAKMIP2, JMJD1C, JPH4, JPT1, KAZN, KCNB2, KCNG1, KCNIP1, KCNN2, KCNT2, KHDRBS2, KHDRBS3, KIAA0408, KIDINS220, KIF1B, KIF2A, KIF3A, KIF5A, KIFAP3, KLC1, KLHL23, KLHL5, KRAS, L1CAM, LARGE1, LBH, LCORL, LDB2, LIMCH1, LIN7A, LINGO1, LMO3, LMO7, LRCH1, LRP1B, LRRC7, LRRTM4, LSAMP, MACROD2, MAL2, MAP1B, MAP1LC3A, MAP2, MAPRE3, MAPT, MARCHF3, MARCHF6, MARCKSL1, MASP1, MCTS1, MDGA2, MDH1, MEAF6, MED13L, MEF2C, METTL5, MGST1, MLLT11, MLLT3, MMP16, MORF4L1, MPPED1, MSMO1, MSRA, MTUS2, MYL12B, MYO5A, MYT1L, NALF1, NAV2, NAV3, NBEA, NCAM1, NCKAP5, NCOA7, NDN, NDUFA5, NDUFB1, NDUFB8, NEGR1, NELL1, NELL2, NEUROD2, NEUROD6, NFIA, NFIB, NFIX, NICOL1, NIN, NLGN1, NME1, NME2, NMNAT2, NPR3, NR4A2, NRCAM, NREP, NRG3, NRXN1, NSF, NSG1, NSG2, NSMF, NTM, NTRK3, NUAK1, NUDT14, NUDT3, NUMB, NYAP2, ODF2L, OLFM1, OPCML, ORC4, OSBPL8, PABPC1, PAFAH1B1, PAFAH1B3, PAK5, PAPPA, PBX1, PCDH17, PCLO, PCMT1, PCSK1N, PCSK2, PCSK5, PDCD5, PDE1A, PDE1C, PDGFC, PDZD2, PFDN2, PGM2L1, PHACTR1, PHACTR3, PIK3R3, PITPNC1, PJA2, PLCL2, PLEKHA5, PLK2, PLXDC2, PODXL2, POLE4, POLR1D, POU2F2, PPFIA2, PPM1E, PPM1L, PPP2R2B, PPP3CA, PRDM8, PREPL, PRKACB, PRKAR2B, PRKCE, PSD3, PTBP2, PTEN, PTPRD, PTPRN2, PTPRO, R3HDM2, RAB11A, RAB2A, RAB3A, RABGAP1L, RAC3, RAI14, RALGPS2, RALYL, RAP2A, RAPH1, RBFOX2, RCAN1, REEP1, RFK, RGS6, RGS7, RNMT, ROBO1, ROBO2, RPAIN, RPL36A, RPL37A, RPL38, RPL9, RPS13, RPS29, RTN1, RUNX1T1, RYR2, SBK1, SCAMP1, SCD5, SCG3, SCN2A, SCN3B, SDK1, SEC11C, SEC61B, SEC62, SELENOW, SEMA3A, SEPTIN3, SERINC1, SERPINI1, SESN3, SET, SEZ6, SEZ6L2, SH3BP5, SH3GL2, SHANK2, SHOC2, SHTN1, SIAH3, SIPA1L1, SKP1, SLC17A7, SLC24A2, SLC25A4, SLC35F3, SLC44A1, SLC4A10, SLCO3A1, SLIT1, SMAP1, SMAP2, SMS, SNAP25, SNAP91, SNCA, SNX4, SOBP, SOX4, SOX5, SPHKAP, SPINT2, SPOCK1, SPTAN1, SPTBN1, SQLE, SRCIN1, SRGAP1, SRPK1, SRRM4, SSBP2, SSBP3, ST3GAL1, ST6GALNAC3, STMN1, STMN2, STMN4, STMP1, STRBP, STT3B, STX12, STX7, STXBP1, SUPT3H, SV2A, SVBP, SYN3, SYNDIG1, SYP, SYT1, SYT14, SYT16, SYT5, TAF9, TANC2, TBCA, TBR1, TCEAL2, TCEAL4, TCEAL7, TENM3, TERF2IP, THOC7, THRA, THSD7A, TIMP3, TIPRL, TLE4, TLK1, TMEFF1, TMEM108, TMEM14A, TMEM160, TMEM59L, TMOD2, TMSB10, TMTC1, TNIK, TNNT1, TNPO1, TNRC6C, TOX, TP53BP1, TP53I11, TPM1, TPM3, TRIM36, TRMT9B, TSPAN13, TSPYL4, TTC3, TTC9B, TUBB2A, TUBB3, TUSC3, U2SURP, UBE3A, UCHL1, UNC79, UQCRH, USP15, VAMP2, VAPA, VDAC3, VRK1, VSNL1, WASF1, WDR47, XKR4, XPR1, YBX1, YWHAB, YWHAE, YWHAG, YWHAH, YWHAZ, ZBTB18, ZC3H13, ZEB2, ZFPM2, ZNF385D, ZNF428, ZNRF1

Column: 41586_2026_10877_MOESM15_ESM.xlsx-6mo_-_APM-Unnamed_46
Genes (367): ABRACL, ACTL6B, ADD2, ADGRL3, AFAP1, AFF3, AGTPBP1, AKAP9, ANK2, ANK3, ANKS1B, ARFGEF3, ARPC2, ARPC5, ARPP21, ASXL3, ATP1A3, ATP1B1, ATP2B1, ATP6V0B, ATP8A2, ATP9A, AUTS2, BACH2, BASP1, BBLN, BCL11A, BEX1, BEX2, BEX5, BHLHE22, BMERB1, BMPR2, BZW2, C11orf96, C1orf21, CACNA1A, CACNA1B, CACNA2D1, CADM2, CADPS, CALM1, CALY, CAMK2B, CAMK2N1, CAMK2N2, CBLB, CCDC112, CCNI, CCSER1, CD24, CDC42, CDH18, CDK5R1, CDKL5, CDKN2D, CELF2, CELF4, CELF5, CEP15, CEP170, CHD5, CHL1, CLASP2, CLTB, CNIH2, CNKSR2, CNR1, CNTN1, CNTN3, CNTNAP2, COG5, COX7A2, CPE, CRACD, CRMP1, CSMD1, CSMD2, CSRNP3, CSRP2, CTNNA2, CTTNBP2, CUX2, CXADR, CYRIA, DAAM1, DAB1, DCC, DCLK1, DCX, DGKI, DLG2, DLGAP1, DLGAP2, DMD, DNM3, DOCK3, DOCK4, DOP1B, DPP6, DPY19L1, DPYD, DPYSL2, DPYSL3, DSCAM, DTNA, DTNB, DYNC1H1, DYNC1I1, EEF1A2, EIF1B, ELAVL2, ELAVL3, ENC1, ENOX1, EPHA3, EPHA5, ERC1, ERC2, EVL, EXOC4, EXOC6B, EXT1, FGF12, FGF13, FLRT2, FMNL2, FNBP1L, FOXN3, FRMD4A, FRMD4B, FRMD5, FRRS1L, GABBR2, GABRB3, GAP43, GAREM1, GDAP1, GNAI1, GNAO1, GNAS, GNG2, GNG3, GNG4, GPHN, GPM6A, GPR85, GRIA1, GRIA2, GRIA3, GRIN2B, HEBP2, HECTD4, HERC1, HIVEP2, HIVEP3, HOMER1, HS6ST3, IDS, INA, IQCJ-SCHIP1, JMJD1C, JPT1, KALRN, KCNQ3, KHDRBS2, KHDRBS3, KIAA0408, KIDINS220, KIF3A, KIF5A, KIF5C, KIFAP3, KIRREL3, KLC1, KLF7, KLHL29, KRAS, LDLRAD4, LPP, LRP1B, LRRC4C, LRRC7, LRRTM4, MACROD2, MAP1B, MAP1LC3A, MAPK8, MAPRE2, MAPT, MARCKSL1, MCUR1, MED13L, MEF2C, MICAL3, MLLT11, MLLT3, MSRA, MYT1L, NALF1, NAV2, NAV3, NBEA, NCAM1, NCOA1, NCS1, NDUFA5, NDUFAF2, NEGR1, NELL2, NEO1, NEUROD2, NEUROD6, NFIB, NHSL1, NICOL1, NKAIN2, NMNAT2, NOL4, NRG3, NRXN1, NSG1, NSG2, NTM, OCIAD2, OLFM1, OPCML, OSBPL8, PAFAH1B3, PAK5, PBX1, PCDH9, PCLO, PCSK1N, PDE4D, PEBP1, PFDN2, PGAP1, PGM2L1, PHACTR1, PHACTR3, PID1, PIK3R1, PKIA, PLXNA2, PLXNA4, PPFIA2, PPM1E, PPP2R2B, PPP2R5E, PPP3CA, PRKACB, PRKAR2B, PRKCE, PTBP2, PTPN4, PTPRD, PTPRN2, PTPRO, PTPRS, R3HDM1, RAB3A, RAC3, RALYL, RAPGEF2, RBFOX1, RBFOX2, REEP1, RERE, RGL1, RIMS1, ROBO1, RPRM, RTN1, RTN4, RUNX1T1, SATB2, SBK1, SCG3, SEC11C, SEMA6D, SEPTIN3, SEZ6L2, SH3BP5, SH3RF3, SHOC2, SHTN1, SLA, SLC25A4, SLC38A1, SLC44A5, SLC4A10, SLC8A1, SMAP2, SMS, SMYD3, SNAP25, SNAP91, SNCA, SNRPN, SNTG1, SORBS1, SORBS2, SOX11, SOX4, SPINT2, SPIRE1, SPTBN1, SRGAP1, SRM, SRRM4, SSH2, SSTR2, STAU2, STMN1, STMN2, STMN4, STXBP1, SVBP, SYBU, SYN3, SYP, SYT1, SYT4, TAFA1, TAGLN3, TCEAL2, TCF4, TENM4, TERF2IP, THRA, TIAM2, TMEFF1, TMEM108, TMEM132A, TMOD2, TMSB10, TNIK, TRIM2, TRIO, TSPAN13, TTC28, TTC3, TTC9B, TTLL7, TUBA1A, TUBB, TUBB2A, TUBB3, TXN, UBE2E2, UBE3A, UCHL1, UNC79, VAMP2, VGF, XKR4, YWHAB, YWHAG, YWHAH, YWHAZ, ZBTB18, ZC2HC1A, ZEB2, ZNF608, ZNF704, ZSWIM6

Column: 41586_2026_10877_MOESM15_ESM.xlsx-6mo_-_APM-Unnamed_54
Genes (308): AAMDC, ACTG1, ADH5, ANP32B, ANP32E, APEX1, ARL4C, ARX, ASAP1, ASCL1, ATAD2, ATP2B4, ATP5MC2, BAX, BAZ2B, BIRC5, BTF3, BTG1, BTG2, BTG3, C12orf57, C1orf122, CALD1, CCDC167, CCND2, CDCA7L, CDK2AP1, CDK6, CDON, CDV3, CECR2, CEMIP2, CENPF, CENPU, CENPV, CHD7, CKAP2, CKB, CKS1B, CKS2, CMC1, CORO1C, CRB1, DACH1, DDX39B, DDX5, DEK, DLL1, DLL3, DUT, EBPL, EEF1A1, EEF1D, EGR1, EIF3E, EIF4A1, ELAVL4, ENY2, EOMES, ERH, ESR2, EZH2, EZR, FABP5, FOXN2, FUS, GADD45G, GAPDH, GAS1, GLCCI1, GNG5, GOLIM4, GSTP1, GTF2I, H1-10, H1-2, H2AZ1, H2AZ2, H3-3A, H3-3B, H4C3, HAT1, HDGF, HES6, HMGB1, HMGB2, HMGB3, HMGN1, HMGN2, HNRNPA1, HNRNPA2B1, HNRNPA3, HNRNPAB, HNRNPC, HNRNPD, HNRNPDL, HNRNPH1, HNRNPH3, HNRNPK, HNRNPM, HNRNPR, HNRNPU, HOMER3, HP1BP3, IGFBP2, IGFBPL1, INSM1, ITGB1, IVNS1ABP, KIF26B, KIF5B, KLHDC8A, KMT2C, KPNA2, LDHB, LGALS1, LHX2, LIMA1, LMNB1, LSM4, LSM5, LSM7, MACROH2A1, MAD2L1, MAGI1, MARCKS, MCM7, MCUB, MDK, MRPL51, MSI2, MYO10, MYO1B, NACA, NAP1L1, NASP, NDUFA7, NDUFC2, NEDD4L, NEUROG2, NFIA, NFIC, NKAIN3, NNAT, NONO, NPM1, NPY, NRXN3, NUCKS1, NUDT1, NUSAP1, ODC1, PARP1, PAX6, PCLAF, PEG10, PFN2, PGRMC2, PHLDA1, PPIA, PPP1R14A, PPP1R14B, PRAG1, PRC1, PRDX1, PRDX2, PSIP1, PSMA4, PTMA, PTMS, PTTG1, RACK1, RAN, RANBP1, RBMX, RBPJ, RDX, RHOBTB3, RNASEH2B, RND3, RPL10, RPL10A, RPL11, RPL12, RPL13, RPL13A, RPL14, RPL15, RPL17, RPL18, RPL18A, RPL19, RPL21, RPL22, RPL23, RPL23A, RPL24, RPL26, RPL27A, RPL28, RPL29, RPL3, RPL30, RPL32, RPL34, RPL35, RPL35A, RPL36A, RPL37, RPL39, RPL41, RPL5, RPL6, RPL7, RPL7A, RPL8, RPLP0, RPLP1, RPLP2, RPS11, RPS12, RPS14, RPS15, RPS15A, RPS16, RPS17, RPS18, RPS19, RPS2, RPS20, RPS21, RPS23, RPS24, RPS25, RPS26, RPS27, RPS27A, RPS27L, RPS28, RPS29, RPS3, RPS3A, RPS4X, RPS5, RPS6, RPS7, RPS8, RPS9, RPSA, RTRAF, SEL1L3, SEM1, SERF2, SET, SEZ6L, SFPQ, SH3BGRL, SINHCAF, SKA2, SLC25A6, SMARCA5, SMARCC1, SMC4, SNRPB, SNRPD1, SNRPE, SNRPF, SNRPG, SOX2, SOX4, SOX9, SRI, SRP14, SRSF3, SRSF7, SRSF9, STK17A, SUB1, SUMO2, SVIL, SYNE2, TCF3, TEAD1, TFAP2C, TFDP2, TLE1, TMEM123, TMEM131, TMEM158, TMEM98, TMPO, TMSB15A, TMSB4X, TOP2A, TOX3, TPT1, TPX2, TRIM13, TUBA1B, TUBB4B, UBA52, UBE2C, UBE2QL1, UBE2S, ZBTB20, ZC3H12C, ZEB1, ZFHX4
